Paper: PMC8653791
Gene lists read by software from the paper's tables and supplementary files (Rummagene). Names were converted to human gene symbols, whatever the organism studied; row order is not kept.

Column: supp_gad.348746.121_Supplemental_TABLE_S5_.xlsx-BioID-Unnamed_2
Caption: Supplemental Material
Genes (982): SMPD4, MTA1, MYO18A, RPS8, TUBG1, LRWD1, MYO1C, NCOR1, BRD4, KDM2B, MGA, MLF2, RPL22, ZFR, TLE3, ALDH18A1, RTCB, RPRD2, SIN3A, RPL11, EMSY, RHOT2, CBX3, EIF3A, DIDO1, HNRNPUL1, TCF20, MRE11, ATP5MG, ZNF638, KIF2A, FLNB, RBM15, HDAC3, SYNCRIP, DDX21, HCFC1, H1-4, SNW1, AP2M1, KIF23, UBAP2L, ELAVL1, RPL34, HIVEP1, CDC42, SNRNP70, ENO1, PIAS1, GNAS, ARID1A, CEPT1, NCOA2, LRRC41, SLC25A4, PRPF8, MLLT6, YWHAZ, CHD6, YWHAE, ORC2, SET, PAPOLA, GTPBP4, UBA2, ECH1, NUBP2, RPL7, SIN3B, RPL15, KARS1, TCERG1, SALL2, HOXB9, RFX1, BAP1, WRNIP1, ACTR2, ERLIN2, DSG2, DNM1L, SNAP23, ZNF512, ZC3HC1, DDX54, HNRNPM, WDR70, HSPA5, SAP30BP, DHX15, RPL14, ETF1, MAPRE2, CAPZB, ZNF281, SRSF4, RPL29, RBMS2, BCOR, PCNP, POLR2E, NUP107, NOP56, DDX46, CCT4, NUMA1, GATA4, PCBP1, RAD54L2, SF3B3, HSPD1, PDCD6IP, SF3A2, ACTC1, ASS1, POLD1, CTTN, NCAPH, MLH1, GSN, HMG20A, SLC25A5, RPL10, RPL13, CHD4, NDUFA5, H2AX, VEZF1, WIZ, RPL27A, SALL1, PRRC2B, MRTFB, CHAMP1, SLC25A3, RPLP0, NAT10, GJC1, NT5DC2, YARS1, RPL35, MCM3, PLEC, CIZ1, CCT5, RPS3, RPS14, DDX50, TP53, RPL10A, IDH3B, RPL37, NACC1, SF3B6, RPL7A, GNG12, CYFIP1, ILF2, PTBP1, STAT1, TECR, MYH10, SEC16A, GART, PSMC5, LARS1, RACGAP1, ARPC5, ARCN1, ABCB10, EIF3L, EIF5A, RPL13A, RPS24, NUDT21, FAF2, NBN, GPI, IGF2BP3, EEF1B2, TFAP2A, SAP18, MYL6, FOXP1, C1QBP, LYN, TEX10, NUP153, GPATCH8, IPO4, RUVBL2, PSIP1, UQCRC2, ARPC4, PPP2R2A, CAPZA1, TMPO, RPL28, HIRA, THOC2, CEBPZ, YLPM1, TUFM, PARP1, PPIL3, HUWE1, PRPF40A, PDS5A, ARL1, RPS23, RPRD1B, MEF2D, NUP133, SAP130, DDX39A, RPS15A, RPN2, FBRSL1, SPDL1, SERBP1, ZKSCAN4, DCTN1, BAG2, FLI1, OGT, RAI2, SUGP1, CUX1, RPS9, ZHX3, PDCD6, PHB1, SUMO1, ACSL3, RNPS1, XPO5, CAD, H3C1, CHD3, DOT1L, TOX4, RAN, NUCKS1, VIM, DHX40, PDLIM1, GTF3C1, MYL12A, EIF4A1, CPVL, TARDBP, PFDN2, WDR82, HNRNPD, PSMD3, DDX18, RPS28, TUBA1B, HSP90AB1, NOP2, EPPK1, RBFOX2, MCCC1, CDC5L, TJP1, QSER1, CGN, PNN, DOLPP1, PROSER1, EXOSC10, RPL3, IQGAP1, MNX1, TPM1, DHRS7B, UBR4, FASN, CDK9, TMOD1, DIMT1, CORO2A, SND1, RPL21, AFG3L2, STT3A, RACK1, LYPLA2, LMNB2, ZNF622, SUDS3, RPL23A, AASS, HNRNPA2B1, RAD50, KHSRP, GATAD2A, RPL17, VDAC2, RFX5, SMC2, NR2C2, DDOST, GTF3C5, HNRNPA0, TM9SF3, DPM1, ARF5, CORO1B, BRIX1, MTA2, TOP2A, MATR3, RBM39, RPS19, MORC4, MAGED1, RPS4X, NUP188, GLYR1, HSD17B10, SRSF7, TPX2, FASTKD2, HSD17B4, HSP90B1, CHD7, ACACA, COPB1, HNRNPAB, FBL, DNAJC11, SMARCC2, DBT, EFHD2, TCOF1, EIF3C, SEC31B, AP3B1, SMARCE1, ZC3H11A, EIF4E2, BCLAF1, YWHAB, PSMD11, SPTAN1, ZMYM2, SEC63, RBBP4, LMF2, LRRC40, MSH3, AURKB, EIF3I, INA, PPP4R3A, KHDRBS1, PBRM1, DCTN2, TAF9B, GNB1, LIN54, DSP, ARID5B, TMEM33, ACTR3, ZEB2, NEXN, RPS3A, NIPBL, ZNF326, NCOR2, LMNA, SUGT1, GTF2I, TMOD3, EYA3, MSH2, LRRFIP2, SFPQ, SMARCA1, CCNK, SMCHD1, GRWD1, U2SURP, PSMC4, PC, CKB, RSL1D1, FOXP2, DDX27, RDX, HOXA13, CCT6A, STRAP, ATP2B1, CORO1C, PRKDC, CTPS1, HNRNPK, RBM27, TWF2, HNRNPA3, RPA1, ATXN10, PRPF19, YY1, KPNA2, MKI67, VDAC3, DDX24, SNRNP200, SSR4, CHERP, PPP1R10, DDX39B, TUBB2A, KPNA5, EP400, RIF1, TNPO3, STAU1, SRRM1, POMGNT2, SMARCA4, CCT8, RPL8, CORO2B, EEF1D, PGAM5, MIER1, SATB2, ATP5F1C, SRSF11, ARF4, TUBB, DARS1, JMJD1C, RPS11, HSPA1B, CDK2, EYA4, XRN1, ABLIM1, ZBTB35, HOXC13, USP9X, SNX2, CSNK2A2, RPS2, FOXC1, RBM14, CCNY, ACTR1A, LARP1, PBX1, BCORL1, VBP1, GALK1, CLK3, CDC23, GTF2F2, STEEP1, TIPRL, MCM7, EPRS1, RING1, HSPB1, ATP5MF, ATAD3A, KDM3B, COQ8A, CCT3, AKAP8L, PPP1R9B, BCL11A, STAG2, ZMYM4, CDK2AP1, EIF4A3, SH3BGRL2, EEF1A1, RPS26, DNAJB11, IGF2BP1, HDIP1, NCOA6, RANGAP1, MTHFD1, VPS52, TPM4, RPS7, EIF2AK2, PCGF1, LRPPRC, RPL4, SOX5, EFTUD2, HOXC9, PUF60, MT-CO2, SREK1, MYO6, CPSF6, ZNF24, NDUFA10, CRKL, HNRNPL, RARS2, RBM25, LONP1, ASXL2, EZR, AHSA1, FLOT1, NOP58, RREB1, SRSF1, RPS20, ACTN1, SKIC3, SPTBN1, HSP90AA1, TFIP11, PKM, PPIA, RAB1B, ACOT9, ATP1A1, YARS2, DDX5, ATP6V1H, ATXN2L, HNRNPF, AP3D1, ACACB, XPO1, WAPL, MYO5A, NUP205, XRCC6, ADNP, NSUN2, MYBBP1A, NUDC, MYH9, SON, NFIA, COPG2, HLCS, SKP1, HOXC11, SPTBN2, SAE1, RPL18A, LBR, COPG1, PSMD2, PA2G4, TSHZ3, NUP214, SMC4, RPL38, TBL1XR1, CTBP2, DNM1, ARPC5L, FBRS, EFHD1, PPIH, SRSF3, CKAP5, PRMT2IP, PRPF6, RBMX, MACROH2A1, H1-10, CTR9, SART3, FLOT2, RPS13, SF3A3, SSB, SMARCC1, ARPC1A, NCLN, CSE1L, MECOM, FIP1L1, ARPC1B, NONO, HDAC2, SH3BGRL3, RPL23, NOC2L, EIF3B, ATF3, ZCCHC8, TRMT10C, EIF2S2, RPL26, GNL3, MCM6, SRPRA, RPL30, SSR3, H1-2, RPS12, DDX47, ATP5F1B, TPR, NASP, ABCB7, CDIPT, ELF2, HNRNPU, DDX42, RTRAF, SF1, RPL19, CHD5, DDX1, LUC7L2, GTF3C3, RAD21, GCN1, TASOR, ARID3A, TLE5, EEF1G, GATAD2B, DACH1, H3-3A, HDAC5, MYH14, NXF1, CRK, TOMM22, JUN, TUBG2, SULT1A1, PKP2, GPS2, IRS4, H1-3, RPL12, LMNB1, MRPL16, POU2F1, ALYREF, ILF3, MBD2, TPM3, YES1, SLC25A11, CCT2, DDX23, PCBP2, ZBTB33, RBM11, PRPF4, DBN1, NOC3L, POGZ, IPO5, RPL9, CAPZA2, USP7, EHMT1, ACTL6A, RPL31, SRSF6, TRAP1, SLC16A1, TUBB6, HNRNPR, TCF7L2, SMC1A, SLC25A13, MYO5C, DCAF7, HMGN2, DYNC1H1, ACTN4, PRR12, RNF2, RCOR1, ACLY, BOP1, CHD8, PCCB, NKX2-5, TIMM50, CORO1A, TUBB4B, AHDC1, FUS, SFXN1, DDX3X, DDX52, TRIP13, FOXP4, PHF6, NEMP1, RANBP2, SMC3, ARPC2, WDR1, SETD1A, DDX20, ORC3, GLUD1, LIG3, H2BC21, H2AC18, AAR2, RBM26, NOLC1, MCM5, PRRC2C, BAZ2A, RAI1, HSD17B12, HNRNPC, ZNF384, HNRNPA1, RALY, GIGYF2, RPS27A, SSRP1, EIF3D, RANBP3, ZNF536, CDC42BPA, BCAS2, PCCA, EIF2S1, CANX, DLD, ACOT8, MYO1B, BRMS1L, NUFIP2, BAZ1A, CDK1, PABPC1, RPL27, ZNF608, NAMPT, IMMT, RPL32, HSPA8, IGF2BP2, RPLP2, BPTF, KMT2A, PSPC1, RPL36A, TRPS1, SRSF10, NPEPPS, CCAR2, SMARCA5, TWF1, SLU7, AIMP1, PRPF31, CLTC, LIMA1, SF3A1, SATB1, PHB2, COXFA4, ATP2A2, E2F7, SLC25A6, RBM17, ZFHX4, SLC25A1, GSE1, EEF2, MED1, XRN2, ACTA1, HSPA9, DHCR7, ARID3B, HNRNPH3, RPL6, CALM2, RANBP1, KPNB1, ARF1, MPRIP, RAI14, SNRPA1, MYO1D, PSME3, HDLBP, HOXD13, MYL6B, ACIN1, DNAJA3, CNOT1, XPOT, EMD, RBBP7, CCNT1, PPP1CC, XAB2, UBE2I, HSPA4, DDX56, IARS1, H2BC26, RPN1, NCAPG, RPL18, ASXL3, AIF1L, TUBGCP2, HACD3, HEATR1, HNRNPDL, ARHGEF2, MYO10, MCM4, KDM1A, MAP2K2, NAP1L1, ECPAS, ARL2, RHEB, AIMP2, HDAC1, MSH6, FLNA, SF3B1, TMOD2, PAXIP1, ZNF703, ZNF516, DDX55, RUVBL1, RAB1A, SERPINH1, GNAI3, RBM33, RBM10, YEATS2, FLII, EIF3E, TAGLN2, ATXN1L, SRP68, ZNF148, CPSF7, PBX2, TMED10, CAND1, TNPO1, ZBTB4, PHF3, PFN1, RPL24, TLE1, VDAC1, ZFHX3, RPS16, NUP93, NR2C1, SPEN, PSMC1, DHX9, SUGP2, ZNF318, CFL1, FTSJ3, KIF22, MDC1, HYOU1, LENG8, RBM7, GAPDH, RPL35A, RPL36, RARS1, PSMC2, CHCHD3, PABPC4, CBX8, MBD3, TNRC18, EIF3F, MCCC2, EP300, HSPH1, MTREX, SEC61A1, UBN2, MAD2L1, YBX1, NUCLEOLIN, SF3B2, SMARCD2, SIX4, PES1, GAS2L3, THRAP3, GTF2A1, AP3S1, PRPF3, DNAJA1, FOXK1, NFIB, PRDX1, SRRM2, ACTB, ATRX, ATP5F1A, ZMYND8, CREB1, SCIN, PCID2, G3BP1, HNRNPH1, RCOR3, PCNA, CIC, CFL2, ZNF362, DVL2, H2AJ, GJA1, PRDX6, POLH, CSNK2A1, H4C1, TUBB4A, ARPC3, CLN6, ACTBL2, MMS19, DCLK1, BAZ1B, CCT7, RBBP5, NPM1, PRRC2A, RPS27, SURF4, CAMK2D, SUPT16H, TUBB2B, UBE2N, RPS6, AP3M1, TRIM28, RPS18, CDKN2AIP, U2AF1, DDX17, H1-0, TCP1, DHX30, PHGDH, MYO5B, TRIR, SCML2, ZNF609, EIF2S3, NKRF, ABCD3, NFIC, EPB41L2, EIF4G1, DDX19B, DPY30, HM13, RPL5, XRCC5, KAT6A
